Paper: PMC5567836
Source: Rummagene, which extracts columns of genes from supplementary tables. Genes are given as human symbols even where the study used another organism, and not in the table's order.

Column: v1.xml-Table_1-Target_genes
Genes (7): BMP7, BMPER, MT-CO2, PTGER2, RASAL1, RASSF1, TCIM
